Paper: PMC11112131
Source: Rummagene, which extracts columns of genes from supplementary tables. Genes are given as human symbols even where the study used another organism, and not in the table's order.

Column: mmc2.xlsx-Table_S1-Unnamed_6
Genes (307): LMO7, CDC42BPB, AKR1C2, RASEF, TRADD, TMEM234, MATK, CCDC125, MTRFR, BIRC6, AP2A1, TRIM4, ATP2A1, CD24, POLE, PTEN, KGD4, KIFC3, GRIK3, DTNB, DHCR7, NFIC, SPSB1, PRDM5, APC2, RPL18, MYH13, RUFY1, C22orf23, DIP2C, CHCHD10, LEMD3, EXOSC4, ROS1, UCK1, NOMO1, LRRC49, TPRA1, ADGRG1, SIPA1L3, NR2F2, SON, WASHC5, KLHL21, TBC1D9B, OGFOD3, NDST1, GALNT6, SIPA1L2, PDLIM5, VPS9D1, NSMCE4A, SPATA6L, TRAPPC10, GREB1, SLC7A6, NPEPL1, SLC4A1AP, LVRN, RCOR3, MATCAP1, FANCL, DMPK, ETV5, POMZP3, ADAMTS6, CNIH3, ANKH, NCBP3, LTBR, WDR5, ZNF605, MKNK1, MGRN1, MRPS26, BAIAP2L1, AGRN, ZFAND1, ZXDC, TRA2B, OGDH, EML3, BSPRY, NOP56, MIPEP, RAF1, RHOF, RNF7, MAST2, DSCAML1, MAP3K12, NHERF1, RPS12, DYNLRB1, CPAMD8, PHF7, PTK2, ITPR3, ST6GALNAC5, PTPRU, SLC12A9, ZNF3, SRSF4, SFSWAP, ICE2, RABGGTB, GFPT2, RPS14, ANKS6, CCNE2, VARS1, SIAE, CTTN, TYMS, TBC1D17, ZNF652, RAP1GDS1, ERVK3-1, SBF2, CC2D1A, ESPN, ATIC, TCOF1, TRPC4AP, ZNF250, MXD4, PPP1R12C, FARSB, MBOAT2, LPCAT4, SULF2, ATP13A1, SPG7, FGD1, NDUFB8, RPL26, YTHDC1, PARP9, CLU, TONSL, ANKRD30A, BCAS3, ATP2A2, BABAM1, MCM3AP, CD38, MARCHF7, MASP2, APP, TSLIG3C, ESRP1, WHR1, PTGIS, UBE2S, GSTT2B, PIGZ, CGREF1, RPN2, ZBTB47, ANAPC5, SPAG9, PDXDC1, MDFI, SP2, MMP17, IDS, NSUN7, AHNAK, HDGF, SYMPK, RAD51C, CNOT3, CCDC170, INTS15, ADIRF, DYNC1LI2, NADSYN1, TFAP2A, LSG1, CORO1B, NAGK, ZFPM2, LRP5, DRAM2, HEXD, SMARCD3, RGS3, KHDC4, WDR90, GPATCH4, MYEF2, PCBP3, CTBP1, TTC3, CALCOCO2, CCNL1, TRMU, ADAM17, CPSF1, FRMD8, TSR3, CHCHD3, LTBP3, ST8SIA6, PLCD4, DSCAM, CATSPERG, CISH, KCTD20, IFITM10, CTDNEP1, COL19A1, GAREM2, GABRP, PLEC, GRHPR, COTL1, CST3, PDCD6, IQGAP3, PLXND1, SELENOO, CD101, KRT7, FLCN, BICD1, NDUFAF6, SLC2A10, PUS7, CNTROB, MARVELD3, TP53BP1, AK2, RAB11FIP3, AKR1E2, RNF135, SDF4, PRR3, NCOA3, SLC38A10, FOXK2, TXLNG, AKIRIN2, NAGLU, PLSCR1, CFAP44, RARA, RGL4, ZNF397, DYNLT1, ADGRD1, PNPLA3, TESMIN, TM4SF19, NFATC1, FAM81A, SAP30BP, L3MBTL2, RAB32, CCN4, PFKL, USP13, C3, A1BG, RBCK1, CTNND2, DDX49, PHYKPL, CYP4V2, WRAP73, P3H1, CNTLN, DPYD, HDHD5, ROGDI, FLOT1, STMP1, ECI1, CCDC157, BCL2L13, CKAP5, SRD5A1, PRR12, IPO13, KCNK15, TAP2, TCF25, PARK7, ECHDC2, SMYD2, ARFGEF2, SLC37A1, USP39, PIGQ, PDLIM7, METTL6, APBA3, ERI2, EPB41L1, ITFG2, PCGF3, ARHGEF17, PYGL, CARD14, TMTC4, CMBL, RPS2

Column: mmc2.xlsx-Table_S3-Unnamed_6
Genes (740): NOXA1, ZDHHC6, PTPN22, CUEDC1, KCNJ5, WASHC5, NIPSNAP1, ATP5PF, WDR27, LCAT, NPAS3, UBN1, WAC, LZTFL1, SP2, HARS1, ATL2, UBA7, HK2, PANK1, WSB2, LATS2, ZCRB1, FOXM1, TMEM38A, RAD50, BBIP1, METTL13, DDX49, TMEM39B, PRELID3B, ARL2, OCIAD2, SYNJ2, FBXO32, SULF1, SLC66A3, GBP1, SMYD5, CROCC, PSAP, IFNGR2, PSMD4, RAD54L, PGGHG, HMGB2, TSLIG3C, SUPT5H, PLEKHH3, CAPN2, KRT7, NOL7, SLC9A4, CCL20, ULK1, ARL6IP1, SS18, IQGAP3, TMPRSS9, PPP1R13B, MVD, MRPS30, DNAJA4, FNDC3A, GLG1, LIN37, INTS6L, SQSTM1, SLC15A3, RMP64, SSU72, ALS2CL, CAPN13, HSD17B4, PROX2, WDR91, PRRC2C, ATP6V1B1, KHDC4, LAMC2, APEH, BICDL1, HTATSF1, TXNDC12, LRRC37A3, PACS2, CCDC183, NOM1, SPG7, IRF4, LEMD3, EXD3, OXR1, TMPRSS3, NDUFB8, TRMT1, GGCT, APPL2, DDX19A, ZNF397, MKNK2, SH3GLB2, SSB, B3GAT3, NHSL3, SMG7, LRRC41, ETV5, LRRK1, PCBD2, UHRF2, RIGI, SUPT16H, ACSS3, GABRE, ASAP2, RCN2, HSPA9, SLC4A7, NINL, PRG4, MFSD1, ILF3, HPN, ABR, POFUT2, NDRG1, ABCF3, INPP5A, ACO2, ETS2, SQLE, CEP295, HAX1, RILPL1, IAH1, LTV1, LAMA3, WBP11, ASXL1, MGST3, KICS2, ATAT1, EPHA1, TYK2, HENMT1, NR2C1, BTN2A2, MELTF, NOP58, PHYH, DENND3, UPP1, MRPL3, CYP4X1, MAP3K10, NAGA, PITPNM3, PCSK7, SAR1A, THSD4, SLC46A3, HMGCS1, ZNF662, HGS, TSTD2, WDR26, PDE6B, RTN4, MATK, BCL3, RORC, PPM1G, EIF4G2, EIF3M, XRRA1, FMR1, NCDN, CPAMD8, SEC16A, PACS1, RDH11, SORCS2, CHID1, ADGRL1, COG2, DAAM1, ITGA1, KDM8, RBM22, MTG1, ILDR1, ASMTL, ORC6, MCMBP, MICAL3, UROD, NUP37, ZXDC, PM20D2, RNPC3, NUP88, FCHO2, YBX1, SLC2A8, SRPK2, KLK10, SYNE4, MTRES1, BACE2, LAMA5, DENND2D, SGK1, ECI1, OCIAD1, MCTP1, FSD1, CMBL, BBS2, NABP2, SPRED1, GPR107, COL3A1, ENY2, GAS6, SLC35B1, FZD6, ZCCHC4, SETD1A, SIKE1, PHTF1, NME6, ZNF208, CHFR, CFAP74, RETREG3, CSTPP1, ZNF468, APLP2, TRMU, CD47, GRHPR, OAZ3, TMEM260, PLEKHA6, NCEH1, PEX1, ACTA2, NECTIN2, TMED9, KCND2, TTN, BMP8A, PARPBP, CKS1B, ARHGAP29, ALG8, FOXJ2, ZRANB1, TRMT61B, CSMD2, FAM20C, WDR73, RHOD, CASP10, PPFIA1, USP37, LMO7, THEM6, PDGFRB, MAP3K4, PRMT5, DDX54, DAB2IP, IPO13, WBP2, TTLL4, LYPD1, TMEM62, CP, TES, SIPA1, EYA2, TXK, CDK16, NPAS2, CDC23, EIF2AK4, TADA3, C15orf61, ARMH3, ETAA1, PAPOLA, SPTAN1, DNM2, RAD54B, SNX19, ARL3, DLD, FRMD4B, LCP2, ACTN1, KDM2A, PREX2, CPOX, LEMD2, PTCH1, EZH2, MATN3, ETFDH, IDH2, BICD1, NAP1L1, ADGRG1, PTS, PKD1L2, EML5, KIAA1217, ZIC4, ANXA4, CAPN1, EXOSC1, STK4, KIFC1, PPP2R3B, NEK4, FAN1, LAMB3, RPS24, EXOSC2, KMT2A, RPL23, PTGDS, MAGI3, ZPR1, SFXN1, PARP9, ERCC8, DNHD1, TRAPPC10, ANKS6, FGGY, PPP1R21, CCDC157, NDST1, SEC31A, CGN, EFEMP2, SLC34A2, CENPN, CTSA, MCF2L, GRIK3, CAPG, IRAK4, MKS1, PRKAR1B, FNTA, SLC25A12, ANTXR1, POMT2, PITPNB, CCDC191, UBQLN4, GDAP2, GRB7, COL9A2, MAP6D1, COTL1, LETM1, HPS3, KBTBD12, HSD3B7, COPB2, LMAN1, DLST, UBTD1, HMGCL, NASP, DAAM2, APLF, UNC5B, C6orf136, ICAM2, PTCD3, HLA-DMB, DRC2, AFAP1, CHRNA5, AGGF1, MMD, SDC4, KIF23, KRT6A, PTGS1, SLC25A27, NFKBIB, ARHGEF17, STK10, MRPL1, IP6K1, NR2C2, APBA3, PLEKHO2, TOPBP1, SNX5, ACCS, CTC1, CTDNEP1, TNC, TYSND1, FMNL1, TNPO2, TRAPPC4, IL7, TDP1, KLHL7, NPC1, ZFAND4, FN1, GNPAT, KLHDC3, DLG1, CD163, PAFAH1B1, CIAPIN1, MAN2A2, PPP2R5B, IRF1, ZDHHC20, NEDD9, EXOC3, TESMIN, MACF1, SEPHS1, POLD3, KLF3, ATP5PO, PHF12, NUP153, STRA6, PPA1, CHCHD10, MROH1, MBNL1, ZFP36L1, CSNK1A1, RHBDD2, TGM2, EPHX3, NET1, PCIF1, PLCXD1, NUP160, FBXO21, SYMPK, CDC40, XRCC5, VPS37C, HNF1B, ERBB4, SNRNP200, DHRS1, FMNL2, EXOSC4, FLNB, PEX26, DUS1L, ZNF274, RGS3, IPO5, B3GALNT2, DNM1, POGLUT1, TMEM45A, ESR1, PKHD1L1, ACAT1, RPL7, NUDT9, PICK1, AGAP3, ACAP3, AFTPH, UGGT1, PVR, GNAL, KRABD1, DAZAP1, NFYC, CDCA7, TOX4, COL1A2, DYNLRB1, MOCOS, PHF10, NFKBID, ZNF652, CNIH4, SPATA6L, RCOR1, AGBL3, OGDH, CAPN10, RBM41, TMEM8B, SNTA1, KIAA2012, KIRREL3, ABCA10, ZNF207, PNP, NOL4L, MIPEP, AOPEP, USP54, PRKCI, YEATS2, EXOSC5, CCND1, SCN5A, PPP4R1, SMG5, ZNF780A, ESRP1, PRPS2, CLK2, TNS4, TMTC4, SLC9A8, KLHDC4, SFSWAP, SESN1, PML, TNS3, NABP1, TTC3, SPON1, STAMBP, SRD5A1, ZMYND15, BST2, MASP2, SRP14, POSTN, NRDC, SHMT2, BSPRY, BPI, TONSL, PTPRB, PHIP, RAB10, CCT6A, CKS2, PTPN18, PLXNA4, IARS1, PHF20, PALM, FOXK2, SCAF4, HECW2, ANKLE2, URI1, ATG2A, EPHA2, AKAP13, NDRG4, CRAT, MCTP2, ADAM17, NCBP3, EPSTI1, GABRP, PRRC2A, KCTD3, TRPA1, SCAMP3, LTBP3, C6orf52, RBSN, TFAP2A, DENND5A, METTL6, HOMEZ, STRA8, LPIN1, SLC35B3, TYMS, RIN2, SARS1, FANCI, MTMR6, LTBP4, ITPR3, TMEM14A, TUBA1A, AGO2, TASOR2, ZC3H15, ESYT2, VPS36, PRKD3, BTG3, ZNF512B, NYNRIN, GPRC5C, PRMT1, ITGB8, TRAF3IP2, IL10RB, DCDC2, ZNF24, CD53, LILRB3, CASP8, DDX55, ADCY9, HIGD1A, PARN, COPB1, EIF4EBP2, HEXD, CAD, SFT2D1, GRIPAP1, KLHL35, PPP1R12C, CAMKK2, RMND5B, MAGOHB, ABCA8, MEIS1, SND1, NECTIN4, MTMR1, USP28, NPHP3, THBS2, TFRC, POU2F3, NEBL, CC2D1B, CEMIP2, TNFAIP3, IQGAP1, FDPS, UPF3B, PRPF38A, TMED10, LPCAT4, TRAF3IP3, MYNN, EMSY, BLTP2, IQSEC3, ZNF638, NSUN3, CYP24A1, NDC1, SLPI, SAP30BP, WDR75, FRMD4A, RC3H2, TPD52L2, LBX2, CORO2A, CARD9, PAN2, GIMAP2, CYP2S1, ACOT11, HYKK, USP10, PPP1CA, LRRN4, FNDC1, ZBTB45, CACUL1, PLCE1, FARP1, RSRC2, ADGRL2, PKM, RABEP1, PDE11A, ESPN, EIF2B2, NUP107, NCOA3, PALD1, MAN2B1, IDI1, TOP3B, CCDC77, TMPO, SMPDL3B, MCCC1, CHCHD3, SEMA3F, MX1, ARAP3, PGLYRP4, ACVR1B, TROAP, SLC25A23, DEF6, TMEM130, CLDND1, ARID4A, ZFAND5, NFKB1, EIF2B1, NEU4, FKBP8, ZNF862, DROSHA, BSDC1, ITPRID2, RAB18, ENTREP1, STAT5B, RBMS1, CRTC3, SLC29A2, SLC49A3, CSPP1, CDK5RAP2, CD44, CDKN2C, SHLD1, YTHDF1, COQ2, FADD, TRAPPC2, CRMP1, TNRC18, TCEA2
